Gene lists read by software from the paper's tables and supplementary files (Rummagene). Names were converted to human gene symbols, whatever the organism studied; row order is not kept.

Genes (16): EPCAM, CDKN2A, CDK4, BMPR1A, FH, APC, BRCA2, BRIP1, CDH1, ATM, BAP1, CHEK2, CASR, BRCA1, CDC73, AIP
Column: MGG3-13-e70086.nxml-TABLE_2-Gene

Genes (16): MSH6, MSH2, NBN, NF1, MLH1, POLE, MET, POLD1, PALB2, MAX, FLCN, MITF, MUTYH, PTEN, MEN1, NF2
Column: MGG3-13-e70086.nxml-TABLE_2-Gene_1

Genes (14): WRN, STK11, VHL, SDHB, TP53, SMAD4, TMEM127, SDHD, RAD51D, RET, RAD51C, SDHC, SDHAF2, SDHA
Column: MGG3-13-e70086.nxml-TABLE_2-Gene_2

Paper: PMC11871423
